Paper: PMC9565388
Source: Rummagene, which extracts columns of genes from supplementary tables. Genes are given as human symbols even where the study used another organism, and not in the table's order.

Column: pone.0276010.s003.csv--Symbol
Caption: transferases, and other genes implicated in the literature in epigenetic modification during macrophage activation (**S3 Table**)  Genes involved in chromatin modification or other epigenetic regulation.Column “Reference” indicates reference identifying the gene as involved in macrophage modification, if applicable. If no reference is given, the gene is generally known to be a histone deacetylase, DNA methyltransferase, or histone methyl transferase.(CSV)  Click here for additional data file
Genes (46): ASH1L, BAHD1, CBX5, CHD4, DNMT1, DNMT3A, DNMT3B, DNMT3L, DOT1L, EZH1, H1-1, HDAC1, HDAC10, HDAC11, HDAC2, HDAC3, HDAC4, HDAC5, HDAC6, HDAC7, HDAC8, HDAC9, HMGB1, IFNA2, IRF1, KAT2A, KDM6B, KMT2A, KMT2B, KMT2C, KMT2D, KMT2E, KMT5A, NSD1, NSD2, PPP2CA, PRDM2, RELB, SET, SETD4, SETDB2, SMARCA4, SMYD4, TCF7, TET2, TRDMT1

Column: pone.0276010.s001.csv--M1
Caption: on counts normalized using voom [39] (limma version 3.40.2). Gene-sets used are described in **S1 Table**  Gene-sets used for roast analysis: Polarization and endotoxin tolerance signatures, and known Salmonella susceptibility genes.Gene-set for endotoxin tolerance was taken from Pena et al (https://doi.org/10.1016/j.ebiom.2014.10.003). Gene-set for polarization was taken from Becker et al (https://doi.org/10.1038/srep13351). Gene-set for Salmonella susceptibility was taken from BioCarta (h_salmonellaPathway) (https://doi.org/10.1089/152791601750294344), as collated in the Molecular Signatures Database (MSigDB.v6.2) (https://doi.org/10.1073/pnas.0506580102; https://doi.org/10.1093/bioinformatics/btr260), supplemented with genes identified in the literature, as listed in the final column of the table.(CSV)  Click here for additional data file
Genes (99): ADAM28, AIM2, APOBEC3A, APOL1, APOL3, BATF2, C1R, C1S, CCL19, CD38, CD40, CD80, CFB, CLEC4D, CXCL10, CXCL9, CYBB, CYRIA, DUSP10, DUSP6, ETV7, FPR2, GADD45G, GBP1, GBP2, GBP4, GBP5, GCH1, GK, GPR84, GUCY1A1, HERC5, HESX1, HLA-F, IFI27, IFI35, IFI44L, IFIH1, IFIT2, IFIT3, IFITM1, IFITM2, IL15, IL15RA, IL32, INHBA, IRF7, ISG15, ISG20, ITGAL, ITGB7, LAG3, LAMP3, LIMK2, MUC1, MX1, NAMPT, OAS1, OAS2, OAS3, OASL, OPTN, PAG1, PARP14, PCNX1, PDE4B, PIM1, PLAAT4, PRKAR2B, PSMB9, PTGS2, RCN1, RHBDF2, RSAD2, SAT1, SCO2, SERPING1, SLAMF7, SLC22A15, SLC25A28, SLC31A2, SLC6A12, SLC7A5, SNTB1, SNX10, SOCS3, SOD2, STAT1, STAT3, STX11, TAP1, TNFAIP6, TNFSF10, TRIM69, UBE2L6, USP18, VAMP5, WARS1, XRN1

Column: pone.0276010.s001.csv--M2
Genes (58): ADAM19, ALOX15, ARRB1, BZW2, CARD9, CCL13, CCL17, CCL23, CD1A, CD1C, CD1E, CDR2L, CHN2, CLEC4A, CLIC2, CMTM8, CRIP1, CTSC, DUSP22, EMILIN2, ESPNL, F13A1, FOXQ1, FSCN1, FZD2, GALNT18, GATM, GPD1L, GSTP1, ITM2C, KCNK6, MAOA, MAP4K1, MAPKAPK3, MFNG, MS4A6A, NMNAT3, OSBPL7, P2RY11, PALLD, PAQR4, PELP1, PLAU, PON2, PPP1R14A, PTGS1, RAMP1, REPS2, RGS18, RRS1, S100A4, SEC14L5, SHPK, SPINT2, TGFBI, TMEM97, VCL, ZNF789

Column: pone.0276010.s001.csv--Endotoxin
Genes (95): ADAM15, ADAMDEC1, ALCAM, ALDH1A1, ANKRD1, CA12, CAMP, CCL1, CCL19, CCL22, CCL24, CCL7, CD14, CD300LF, CD93, CDK5RAP2, CPVL, CST3, CST6, CTSK, CXCL10, CYP1B1, CYP27B1, DDIT4, DHRS9, DPYSL3, EGR2, FBP1, FCER1G, FCER2, FPR1, FPR2, GK, GPNMB, GPR137B, H1-2, H2AC18, H2AC20, HBEGF, HK2, HK3, HPSE, HSD11B1, HTRA1, IL18BP, IL3RA, ITGB8, LILRA3, LILRA5, LIPA, LY86, MARCO, MGST1, MMP7, MT1F, MT1G, MT1H, MT1M, MT1X, MXD1, MYADM, NEFH, NQO1, NRIP3, OLIG2, PANX2, PAPLN, PDLIM7, PLAUR, PLD3, PPBP, PROCR, PSTPIP2, PTGES, PTGR1, RAB13, RARRES1, RETN, RHBDD2, RNASE1, S100A12, S100A4, S100A8, S100A9, SERPINA1, SERPINB7, SLC16A10, SLC7A11, TGM2, TLR7, TMEM158, TREM1, TSPAN4, UPP1, VCAN

Column: pone.0276010.s001.csv--Salmonella_Susceptibility
Genes (28): ACTA1, ACTR2, ACTR3, ARPC1A, ARPC1B, ARPC2, ARPC3, ARPC4, ARPC5, CDC42, EEA1, LAMP1, LAMP2, MTMR4, NIPSNAP3A, PLEKHM1, PLEKHM2, RAB5A, RAC1, TP53, VPS11, VPS16, VPS18, VPS33A, VPS39, VPS41, WASF1, WASL
